Paper: PMC12593089
Source: Rummagene, which extracts columns of genes from supplementary tables. Genes are given as human symbols even where the study used another organism, and not in the table's order.

Column: ao5c09726_si_001.xlsx-Table_S8-Unnamed_2
Genes (81): NDUFS5, COXFA4, NDUFA10, SDHA, SLC25A4, ME2, ME3, DLD, BDH1, SUCLA2, NDUFA13, DNAJC11, LAP3, MCCC1, NDUFB9, NDUFS3, IDH2, SLC25A5, ATP5IF1, HADHA, PCCA, ALDH18A1, MCCC2, PCCB, NDUFA11, DLAT, LRPPRC, NDUFA5, NDUFS1, OGDHL, NDUFA8, ATP5F1B, ALDH6A1, GOT2, COX4I1, UQCRC2, NDUFB7, PRODH, ALDH5A1, ATP5F1C, VDAC1, XPNPEP3, COX20, GCDH, MDH2, FTH1, SND1, NDUFA6, ALDH1L1, ATP5PO, SFXN5, ATP5F1A, MPC2, DHRS4, COX6B1, NDUFA9, PC, NDUFB5, MPST, IDH3A, COX6C, SAMM50, ACAT1, CYCS, UQCRQ, TST, ACLY, AK2, PHB1, PAM16, PDHB, SLC25A13, BPHL, IDH3G, ACO2, ALDH7A1, SLC25A11, NDUFS4, ISOC2, NDUFV1, PRDX5
